Source: Rummagene, which extracts columns of genes from supplementary tables. Genes are given as human symbols even where the study used another organism, and not in the table's order.

Genes (10): ACTA2 LMNA TCEA1 PPIB TMOD3 PHB2 PRDX1 YWHAZ ENO1 KRT77
Column: fgene-10-01140.nxml--Protein_hits
Caption: with SNHG18. The results indicated that ENO1 might be specifically associated with SNHG18 ( **Table 1**)  Top 10 proteins identified using in mass spectrometry analysis among those proteins pulled down using SNHG18ENO1PRDX1YWHAZACTA2PHB2PPIBTCEA1TMOD3KRT77LMNA

Paper: PMC6865306
